Paper: PMC8261504 (part 98 of 183)
Source: Rummagene, which extracts columns of genes from supplementary tables. Genes are given as human symbols even where the study used another organism, and not in the table's order.

Column: ADVS-8-2101458-s006.xlsx-S_Table_8_1_TCGA-Unnamed_56
Caption: Supporting Table 8.1  Click here for additional data file
Genes (1970): AASS, ABCA7, ABCA8, ABCA9, ABCC11, ABCC5, ABCC9, ABCD2, ABCD3, ABCG1, ABCG2, ABHD14A, ABI2, ACAA1, ACACA, ACAP2, ACER1, ACER3, ACOD1, ACOT2, ACOT8, ACOX2, ACP2, ACSL1, ACSL3, ACTA1, ACTA2, ACTB, ACTG2, ACTL6B, ACTN4, ACTR1A, ACVR1, ACVR2A, ADA, ADAM12, ADAM8, ADAMTS5, ADAMTS6, ADAMTS8, ADAMTSL2, ADCK2, ADCY3, ADCY7, ADCY9, ADIRF, ADM, ADORA2B, ADORA3, ADPRM, ADRA2A, ADSS1, AFF3, AGT, AGTR1, AHI1, AHSA1, AIM2, AK3, AKAP1, AKAP12, AKAP9, AKR1A1, AKR1C1, AKR1C3, AKT3, ALAD, ALAS2, ALDH1A3, ALDH3A2, ALDOB, ALDOC, ALK, ALKAL1, AMD1, AMER1, AMFR, AMOT, ANGPT2, ANK1, ANK2, ANKRD40, ANKRD6, ANLN, ANTXR1, ANTXR2, ANXA2, ANXA6, ANXA8, ANXA9, AP2A1, AP3S1, APAF1, APBA3, APLP2, APOA1, APOBEC3B, APOBEC3G, APOL3, APRT, ARAF, ARAP2, AREG, ARF3, ARF6, ARFGEF1, ARG1, ARHGAP1, ARHGAP8, ARHGDIA, ARHGDIB, ARHGEF2, ARHGEF39, ARID5B, ARL2, ARL4A, ARMC3, ARPC4, ARR3, ARVCF, ASAP3, ASCC2, ASCC3, ASMTL, ASNS, ASPM, ASPNAT, ASTN2, ASXL1, ATF2, ATF3, ATG16L1, ATG9A, ATP10B, ATP1B1, ATP1B2, ATP2A3, ATP2B2, ATP2C2, ATP5F1D, ATP5MC1, ATP5MG, ATP5PB, ATP5PD, ATP5PO, ATP6AP1, ATP6V0A1, ATP6V1H, ATP8A1, AUH, AURKB, AVPR1A, AXIN2, B3GALNT1, B4GALT2, BAD, BAG5, BAIAP2, BAMBI, BARX1, BARX2, BASP1, BAX, BAZ1A, BCAT1, BCKDHA, BCL10, BCL2, BCL2L1, BCL6, BCO2, BDNF, BEND5, BEST2, BEX1, BHMT, BICD1, BIK, BIRC2, BIRC3, BIRC5, BIRC7, BLM, BLVRA, BMAL2, BMP2, BMP4, BMP7, BNIP3, BNIPL, BOP1, BPNT2, BRAF, BRCA1, BRCA2, BRD7, BRI3BP, BRWD1, BSG, BSN, BSPRY, BSX, BTAF1, BTG3, BTRC, BUB1, BUB1B, BZW2, C16orf54, C1GALT1, C1QB, C1orf54, C4BPB, C7, C8B, C9orf85, CA2, CA5A, CA5B, CA9, CACNA1D, CACNA1F, CACNA2D2, CACNG2, CADM1, CADM4, CADPS, CALCOCO1, CALCOCO2, CALM1, CALM2, CALM3, CALML3, CAMK2D, CAMK2G, CAMK2N1, CAMKMT, CAP2, CAPG, CAPN2, CAPNS1, CAPRIN1, CAPZA1, CARD10, CARD9, CARM1, CARMIL3, CARS1, CASP1, CASP3, CASP8, CASZ1, CAV2, CBR3, CBR4, CBX1, CCBE1, CCDC110, CCDC34, CCDC77, CCDC88A, CCL1, CCL16, CCL17, CCL18, CCL19, CCL2, CCL20, CCL21, CCL28, CCL5, CCN1, CCN2, CCNB1, CCNB2, CCND1, CCND3, CCNE1, CCNH, CCR10, CCR2, CCR7, CCRL2, CCT3, CCT6B, CCT8, CD22, CD226, CD36, CD40LG, CD47, CD53, CD55, CD5L, CD69, CD72, CD81, CDAN1, CDC20, CDC25A, CDC42, CDC42BPG, CDC42EP2, CDC42EP3, CDC45, CDC50A, CDH1, CDH11, CDH19, CDH26, CDH5, CDK1, CDK19, CDK2, CDK5RAP3, CDKL2, CDKN1B, CDKN2A, CDKN3, CDR2L, CDT1, CDX1, CEACAM1, CEBPA, CEBPB, CEBPD, CELSR2, CENPL, CENPU, CEP72, CES2, CFAP184, CFAP70, CFD, CFL2, CH25H, CHCHD5, CHEK1, CHI3L1, CHML, CHRM3, CHRNA5, CHST11, CIB2, CIRSR, CISD1, CISD2, CITED2, CKAP2, CKAP5, CKMT2, CKS1B, CLASP1, CLCA4, CLDN17, CLDN18, CLEC19A, CLIC4, CLK4, CLMN, CLN6, CLP1, CLSTN1, CLU, CMPK2, CMTM6, CNOT7, CNR1, COCH, COL15A1, COL18A1, COL1A1, COL20A1, COL24A1, COL27A1, COL2A1, COL3A1, COL4A2, COL4A4, COL4A6, COL5A1, COL6A1, COL6A2, COL6A3, COL8A1, COL8A2, COL9A1, COLEC10, COMMD4, COMMD8, COPS5, COQ3, COTL1, COX4I1, COX5B, COX6A1, COX6A2, CPS1, CPT2, CPZ, CRADD, CRIP1, CRK, CRTAM, CRTAP, CRX, CRY1, CRYAB, CRYZ, CSE1L, CSF1R, CSF2, CSGALNACT1, CSGALNACT2, CSK, CSNK1G1, CSNK2A1, CSNK2A2, CSNK2B, CSPG5, CSRP1, CTBP2, CTDSPL, CTSC, CUL2, CUL5, CXCL12, CXCL13, CXCL8, CXCR4, CXXC5, CXorf38, CYB5A, CYB5R2, CYB5R3, CYB5R5, CYCS, CYP11B1, CYP19A1, CYP1A2, CYP1B1, CYP27A1, CYP27B1, CYP2C18, CYP2R1, CYP3A4, CYP3A7, CYP4F12, CYP7A1, DACH1, DAP, DAPK1, DARS2, DAW1, DAZL, DBI, DBP, DCAF13, DCC, DCLK1, DCTN1, DCTPP1, DCUN1D1, DDX1, DDX19A, DDX21, DDX54, DEF6, DEFA6, DEFB136, DEGS1, DEPTOR, DEXI, DGCR2, DGLUCY, DHFR, DHX9, DICER1, DIDO1, DIPK1A, DIRAS2, DKK4, DLK1, DLX2, DLX3, DMP1, DMRTB1, DMRTC2, DMWD, DMXL2, DNAJA1, DNAJB9, DNAJC15, DNAJC6, DNM1, DOCK10, DOT1L, DPEP3, DPM3, DPP6, DPPA4, DRAP1, DSCC1, DSE, DSG2, DST, DTL, DTNA, DTYMK, DUS2, DUSP1, DUSP4, DUSP6, DUSP7, DUSP9, DYNLT3, DYRK1A, ECH1, ECRG4, EDEM3, EDNRB, EEA1, EEF1D, EFNB2, EFS, EFTUD2, EGFR, EGR1, EGR3, EHD1, EI24, EIF2A, EIF3A, EIF3H, EIF4A1, EIF4EBP1, EIF4G1, EIF4G3, EIF4H, ELAC2, ELF5, ELK1, ELL, ELL2, ELMO1, ELN, ELOVL6, EMILIN3, EML4, EMP1, ENC1, ENPEP, ENPP1, ENPP2, EPAS1, EPB41L4B, EPHA4, EPHA5, EPHB4, EPHB6, EPOR, EPRS1, ERBB2, ERC1, ERCC1, ERCC8, EREG, ERG, ERGIC1, ERO1A, ERRFI1, ESR1, ESRP2, ESRRG, ETNK2, ETS1, EVI2A, EVL, EXO5, EXOSC7, F10, F13A1, F2, F2RL2, F3, FABP1, FABP4, FABP5, FADS1, FADS2, FAF2, FAHD2A, FAM162A, FANCA, FANCL, FAR2, FARS2, FASLG, FBH1, FBLN2, FBN1, FBP1, FBXL22, FBXO11, FBXO3, FBXO42, FCER1A, FCER1G, FCGR2B, FCMR, FCRLA, FDFT1, FDPS, FDXR, FERMT2, FGF7, FGFR3, FGG, FGGY, FGL2, FHL2, FKBP11, FKBP2, FKBP5, FLAD1, FLII, FLRT3, FLT1, FN1, FNBP1, FOS, FOXA1, FOXD3, FOXM1, FOXO1, FOXO3, FOXO4, FSCN1, FTH1, FTL, FUCA1, FUS, FUT4, FUT8, FZD10, FZD2, FZD4, FZD6, G0S2, G3BP2, G6PC2, GAB1, GAB2, GABBR2, GABPA, GABRA4, GABRA6, GABRP, GAD1, GAD2, GADD45A, GAK, GALNT15, GALNT17, GALNT3, GALNT6, GAN, GAPDH, GART, GAS2L1, GAS6, GATA2, GATA3, GATA5, GBP4, GBX2, GCA, GCFC2, GDI2, GDPD5, GEM, GEMIN5, GFI1B, GGA2, GINS1, GINS2, GIPR, GLB1L2, GLI1, GLMP, GLUL, GMIP, GMNN, GMPPB, GMPR, GNAI3, GNAQ, GNAS, GNB4, GNG11, GNG2, GNG5, GNPDA1, GOLM1, GOLT1A, GORASP1, GP1BA, GPAA1, GPATCH2, GPC4, GPHRB, GPI, GPLD1, GPM6B, GPX1, GPX3, GPX4, GPX5, GRB7, GREB1, GRK3, GRK4, GRM1, GRPEL1, GSK3B, GSTM5, GSTT1, GSTZ1, GTF2A1, GTF2E1, GTF2F2, GTF3C1, GTPBP4, GUCA1B, GYG1, GZMA, H2AC25, H2AJ, H2AZ1, H2AZ2, H2BC13, H2BC15, H2BC21, H3-3B, H3C10, H3C3, H3C4, H4C3, H4C9, H6PD, HACD4, HAPSTR1, HAS2, HAT1, HAUS1, HAX1, HBS1L, HCN3, HDAC9, HDGF, HEG1, HERC6, HES1, HEXA, HGF, HIC1, HIPK2, HK1, HK2, HLA-DMA, HLA-DMB, HLA-DQA1, HLA-DRB1, HLA-DRB4, HLA-F, HLF, HLTF, HMGB2, HMGCR, HMGCS1, HMGN2, HMGN3, HMGXB3, HMHB1, HMMR, HNRNPAB, HNRNPH1, HOOK2, HOPX, HOXA1, HOXA10, HOXA11, HOXA3, HOXA7, HOXB13, HOXB3, HOXB4, HOXC6, HR, HRAS, HSD17B1, HSP90AA1, HSPA12B, HSPA13, HSPB1, HSPE1, HSPH1, HTATIP2, HYOU1, ICAM1, ICAM3, ID1, ID2, ID3, IDH1, IER2, IFI35, IFI44, IFIT1, IFIT3, IFITM3, IFNA10, IFNA6, IFNGR1, IFRD1, IFT57, IGBP1, IGF1, IGFBP2, IGFBP3, IGFBP6, IGFBP7, IGK, IGL, IGSF11, IK, IKBKG, IL10RA, IL11, IL13, IL15RA, IL16, IL18, IL18R1, IL1RN, IL23R, IL24, IL27RA, IL2RG, IL3, IL4R, IL6, IL6R, IL6ST, ILF3, IMPA1, INAVA, INHBB, INMT, INO80D, INPP5D, INSIG1, INSM1, INSR, INSRR, INTS3, INTS5, IP6K2, IQCK, IQGAP1, IQGAP2, IRAG2, IRAK1, IRAK4, IRF6, IRF8, IRGM, IRX5, ISG20, ISOC1, ITCH, ITFG1, ITGA10, ITGA4, ITGA6, ITGAE, ITGAV, ITGAX, ITGB5, ITGB7, ITGB8, ITIH2, ITM2A, ITPR2, ITPR3, ITSN1, IVNS1ABP, IZUMO4, JADE1, JAK2, JPT1, JUN, JUNB, JUND, KARS1, KAT2A, KAT6A, KCNAB3, KCND1, KCNH6, KCNIP1, KCNJ4, KCNQ1, KCTD14, KCTD17, KDM3B, KDR, KHDRBS3, KIAA2013, KIDINS220, KIF15, KIF23, KIF4A, KIF5C, KIFAP3, KIR3DL2, KLF10, KLF2, KLF3, KLF4, KLF6, KLHL14, KLK8, KLRB1, KMT5A, KPNA3, KRAS, KRT1, KRT13, KRT14, KRT17, KRT19, KRT23, KRT34, KRT5, KRT8, KRT81, KRTCAP3, KYNU, L1CAM, LAMA2, LAMA3, LAMB3, LAMC2, LAMP2, LAMP3, LAPTM4B, LBR, LCN2, LDB1, LDHA, LEP, LFNG, LGALS1, LGALS8, LGALS9, LGR5, LIAS, LIFR, LIG1, LILRB3, LIMS1, LIPA, LIPH, LMNB1, LMO1, LMO2, LMO4, LONP1, LOXL2, LPCAT1, LPIN1, LPL, LRAT, LRCH4, LRIG1, LRP4, LRP5, LRRC71, LRRN3, LSM14A, LSP1, LSR, LTB4R, LTBP2, LTBP3, LY86, LYL1, LYN, LYPD1, LYSET, LZTR1, MAB21L3, MACIR, MAD1L1, MAD2L1, MADD, MAFF, MAFK, MAGED1, MAK16, MAL2, MAML3, MAN1A1, MAN1C1, MAP1A, MAP2, MAP2K1, MAP2K4, MAP2K6, MAP3K1, MAP3K14, MAP3K2, MAP4, MAP4K2, MAPK1, MAPK13, MAPK14, MAPK8, MAPK9, MAPKAP1, MAPT, MARF1, MARS2, MAT2A, MATN3, MB21D2, MBD2, MBNL1, MBNL2, MC2R, MCL1, MCM3, MCM4, MCM5, MDFIC, MDM2, MDM4, MDN1, MEIS2, MELK, MEOX1, MEOX2, MET, METTL1, METTL21A, MFAP5, MFNG, MGAT1, MGLL, MGMT, MICA, MINPP1, MIS18A, MISP, MITF, MKRN1, MLPH, MLX, MLXIPL, MMP1, MMP10, MMP15, MMP2, MMP3, MMP9, MN1, MNAT1, MPG, MPND, MPO, MPV17, MR1, MRPL38, MRPL43, MRPS18A, MRPS18B, MRPS22, MRTFB, MRTO4, MSANTD2, MSMO1, MSN, MSX1, MT-CO3, MT1X, MT2A, MTARC2, MTHFD1, MTHFD2, MTOR, MTSS2, MUC1, MUS81, MVK, MVP, MXD1, MYB, MYC, MYCBP2, MYCN, MYF6, MYH9, MYL12B, MYL2, MYL4, MYLK, MYLK3, MYO1B, MYO5C, MYO6, MYOG, MYOM1, MYORG, NAP1L1, NASP, NBPF6, NCAM1, NCAPH, NCK2, NCOA1, NCOA3, NCOR1, NCOR2, NDFIP2, NDP, NDRG1, NDUFA13, NDUFA9, NDUFB2, NDUFC1, NECTIN2, NEFL, NEK2, NELL2, NF2, NFATC2IP, NFATC3, NFE2L1, NFIX, NFKBIA, NFKBIB, NFYB, NGFR, NHLH2, NICOL1, NID2, NIT1, NKG7, NKRF, NKX2-2, NKX2-5, NKX2-6, NMB, NNMT, NNT, NOL3, NOL6, NOTCH4, NPC1, NPL, NR2F2, NR4A1, NRP1, NSD2, NSDHL, NSMF, NTN4, NTSR2, NUCLEOLIN, NUF2, NUFIP1, NUMB, NUP214, NUP37, NUP43, NUP54, NUP85, NUP88, NUPR1, NUSAP1, OAS1, OAS2, OAT, ODAD1, OGDH, OGFR, OGT, OLR1, OPCML, OR2B11, ORAI3, ORC1, OTC, P2RX4, P3H1, P3H3, PABPC1, PABPC4, PAFAH1B2, PAK1, PAK2, PAK3, PALM3, PAPOLA, PAPPA2, PARK7, PARM1, PBLD, PBX3, PCBD1, PCDHB2, PCGF5, PCK2, PCLAF, PCMT1, PCNA, PCOLCE, PDC, PDCD5, PDE1B, PDE3B, PDE5A, PDE7B, PDGFA, PDGFB, PDGFC, PDGFRL, PDIA5, PDLIM4, PDLIM7, PDPK1, PDS5B, PDSS1, PDZK1, PDZRN3, PEDS1, PEDS1-UBE2V1, PELI1, PELI3, PEMT, PEPD, PEX10, PEX2, PFKFB3, PGF, PGR, PHACTR2, PHGDH, PHKA1, PHKA2, PHLDA1, PHTF2, PHYH, PICALM, PIGN, PIK3CA, PIK3CD, PIK3R1, PIK3R2, PIK3R3, PIM1, PIMREG, PIP4K2C, PKIA, PKLR, PKN1, PKN2, PKP3, PLA2G12B, PLA2G1B, PLA2G2A, PLA2G6, PLA2G7, PLAAT4, PLAUR, PLCG2, PLCXD1, PLD1, PLEKHA4, PLEKHB2, PLEKHG3, PLEKHJ1, PLG, PLIN2, PLK1, PLK2, PLSCR1, PLXNB3, PLXNC1, PMAIP1, PMCH, PMM2, PNLIP, PNP, PODXL, POLB, POLD3, POLE, POLQ, POLR2A, POLR2E, POLR2H, POMC, PON2, POPDC3, POSTN, POU4F1, PPARA, PPDPF, PPFIBP1, PPFIBP2, PPIA, PPL, PPM1D, PPP1CB, PPP1R14C, PPP1R15B, PPP1R3D, PPP2CB, PPP2R1B, PPP2R2B, PPP2R2D, PPP2R5B, PPP2R5D, PPP2R5E, PPP3CA, PPP3CB, PPP6C, PPWD1, PRDX4, PRF1, PRG4, PRICKLE3, PRKAA1, PRKAA2, PRKAB1, PRKACB, PRKACG, PRKAG1, PRKAG2, PRKAR2A, PRKAR2B, PRKCA, PRKCH, PRKG1, PRKRIP1, PRKX, PRL, PROCR, PROZ, PRPF31, PRRX1, PRUNE1, PSEN2, PSENEN, PSG1, PSG5, PSMA1, PSMA2, PSMA3, PSMA4, PSMA6, PSMB1, PSMB10, PSMB2, PSMB3, PSMB4, PSMB5, PSMB8, PSMC2, PSMC5, PSMC6, PSMD10, PSMD11, PSMD12, PSMD13, PSMD14, PSMD3, PSMD4, PSMD7, PSMD8, PSMD9, PSME1, PSME2, PSME3, PSME4, PSMG1, PSRC1, PSTPIP2, PTGES, PTGS2, PTK2B, PTK7, PTMA, PTP4A3, PTPA, PTPN1, PTPRB, PTPRC, PTPRE, PTPRG, PTPRO, PTPRR, PTX3, PVR, PXDC1, PXDN, QPCT, RAB11FIP5, RAB13, RAB1B, RAB20, RAB24, RAB2A, RAB2B, RAB31, RAB3IL1, RAB4B, RABGAP1L, RAC1, RAC3, RAD1, RAD23A, RAD54B, RAF1, RALA, RALY, RAMP1, RANBP2, RANBP9, RAP1B, RAPGEF1, RAPGEF2, RAPGEF3, RARB, RARRES1, RASGRP3, RB1CC1, RBBP4, RBL1, RBM12B, RBM14, RBM25, RBMS2, RBMX, RBMY1A1, RBPMS, RBSN, RCC2, RCN1, RDH11, RDH16, REEP5, REG1A, REG3A, RELA, RELL1, RESP18, REV3L, REXO1, RFC2, RFC3, RFC4, RFC5, RFK, RFX3, RGL1, RGS1, RGS10, RGS20, RGS3, RHAG, RHBDL1, RHNO1, RHOC, RHOD, RHOT2, RICTOR, RIGI, RIMKLA, RIMS1, RIPK3, RIPK4, RNASE6, RNASEH2C, RNF10, RNF14, RNF182, RNF213, RNF217, RNF38, RNPC3, ROCK1, RPA2, RPA3, RPH3AL, RPIA, RPL10, RPL11, RPL15, RPL17, RPL19, RPL22, RPL3, RPL34, RPL36, RPL37, RPL3L, RPL5, RPL8, RPLP1, RPP21, RPS15A, RPS18, RPS26, RPS27A, RPS3A, RPS5, RPS6KA1, RPUSD4, RRP12, RRP15, RRP8, RTN1, RTN4RL1, RUBCNL, RUNDC1, RUNDC3B, RXRA, S100A13, S100A16, S100A6, S100P, SAA2, SAC3D1, SACK1G, SAMD14, SAMD4A, SAMHD1, SAR1A, SASH1, SASH3, SATB2, SC5D, SCAPER, SCD, SCD5, SCGB1D2, SCP2, SDC1, SDC2, SDC4, SDCBP, SDHB, SDSL, SEC24D, SEC31A, SEC61A1, SECISBP2L, SEH1L, SELENOH, SELENOP, SELENOW, SEMA4B, SENP3, SEPHS2, SERPINA1, SERPINA3, SERPINA6, SERPINB2, SERPINB4, SERPINB8, SERPINB9, SERPINE1, SERPINE2, SERPINF1, SESN1, SET, SETDB2, SF3A2, SF3B3, SFPQ, SFXN1, SFXN3, SGCA, SGK1, SGSM2, SH3BGR, SH3GL1, SH3YL1, SHANK2, SHQ1, SIK2, SIK3, SIM1, SIM2, SIRPA, SIRT3, SKA1, SKI, SKIC8, SKP1, SLBP, SLC11A1, SLC12A1, SLC14A1, SLC15A2, SLC16A3, SLC16A5, SLC16A6, SLC17A6, SLC18B1, SLC1A1, SLC22A2, SLC22A9, SLC24A1, SLC25A20, SLC25A22, SLC25A30, SLC25A5, SLC25A53, SLC26A2, SLC26A3, SLC26A7, SLC27A2, SLC29A1, SLC2A8, SLC30A10, SLC39A1, SLC39A10, SLC39A14, SLC43A3, SLC44A1, SLC4A7, SLC6A6, SLFN12, SLMAP, SMAD3, SMAD4, SMAD5, SMAD6, SMARCD3, SMC2, SMC4, SMCO4, SMG5, SMOC2, SMURF2, SNAI1, SNAI2, SNAP23, SNRPB, SNRPD1, SNRPG, SNTB1, SNU13, SNX10, SNX17, SNX21, SOCS2, SOCS6, SOD2, SORBS3, SORD, SORT1, SOS1, SOS2, SOX17, SOX30, SOX4, SP140, SPANXC, SPARC, SPARCL1, SPATA31E1, SPATA6, SPINT2, SPOCK2, SPON1, SPRYD3, SRC, SRCIN1, SREK1, SRP9, SRPRA, SRPX2, SRR, SRSF1, SRSF9, SS18L1, SSB, SSBP1, SSTR2, SSTR3, ST14, ST3GAL4, ST8SIA2, ST8SIA6, STAB1, STAC3, STAG1, STAMBPL1, STAT1, STAT4, STAT5A, STBD1, STC2, STEAP1, STEAP4, STK38L, STRAP, STS, STX4, STX7, SUB1, SUCLG2, SUGT1, SULF1, SULF2, SUPT4H1, SURF1, SURF2, SV2A, SVEP1, SYCP3, SYK, SYNCRIP, SYNGR2, SYNGR3, SYNJ2, SYT11, SYVN1, TAF1C, TAF4, TAF5L, TAFA4, TAGLN2, TAL1, TAPBP, TAS2R38, TBC1D17, TBC1D9, TBCA, TBL1X, TBL2, TCF7, TCF7L1, TCF7L2, TCIRG1, TERF2, TES, TEX10, TFAP4, TFCP2, TFDP1, TFF1, TFPI, TFPI2, TFRC, TGFB1, TGFB1I1, TGFB2, TGFBR3, TGM3, TH, THBS1, THBS3, THBS4, THOP1, TIAM2, TIE1, TIMP1, TIMP3, TIPIN, TK1, TKT, TLE2, TLE6, TLR3, TLX2, TM9SF4, TMC7, TMED10, TMEFF1, TMEM100, TMEM140, TMEM201, TMEM222, TMEM41A, TMEM45A, TMEM87A, TMEM97, TMPO, TMPRSS2, TMSB15B, TMTC2, TNF, TNFAIP3, TNFRSF10B, TNFRSF10C, TNFRSF11B, TNFRSF17, TNFRSF19, TNNI1, TNNT3, TNXB, TOM1L1, TOPBP1, TOX3, TP53, TP53BP2, TPBG, TPD52L1, TPSB2, TPT1, TRA, TRAF1, TRAF3IP2, TRAF3IP3, TRAF6, TRAK1, TRAPPC13, TRAPPC4, TREM2, TRIB3, TRIL, TRIM22, TRIM24, TRIM25, TRIM42, TRIM45, TRNP1, TRO, TSC1, TSC22D3, TSHR, TSLP, TSN, TSPAN3, TSPYL1, TSPYL4, TTF2, TTK, TTN, TUBA1A, TUBA1C, TUBA3C, TUBA4A, TUBB, TUBB4A, TUBE1, TUFT1, TUT4, TWSG1, TXLNA, TXN, TXNIP, UBE2C, UBE2D1, UBE2D2, UBE2J1, UBE2N, UBE2T, UBL3, UBR7, UBTD2, UBTF, UCHL3, UCK1, UFL1, UFM1, UGCG, UGGT2, UGT1A3, UGT2A1, UGT2B17, UGT2B28, UNC119, UNC45A, UPB1, UPF3B, UQCRQ, URI1, USP1, USP18, USP35, USP49, USP8, UTP25, VAMP4, VAPA, VARS1, VAT1, VAV2, VCL, VDAC2, VEGFA, VEGFD, VGLL3, VLDLR, VNN2, VPREB3, VPS37B, VPS52, VRK3, VTCN1, VWA5A, VWF, WASF3, WDR26, WEE1, WFDC3, WNK2, WNT5B, WWC1, WWP1, WWP2, XAF1, XRCC5, XRCC6, YAE1, YWHAB, YWHAG, YWHAH, YWHAZ, YY1AP1, ZAP70, ZBED4, ZBTB18, ZBTB20, ZBTB43, ZBTB7A, ZC3H11A, ZDBF2, ZFP28, ZFP36L1, ZFP36L2, ZFPL1, ZFX, ZHX1, ZKSCAN8, ZNF185, ZNF207, ZNF415, ZNF43, ZNF432, ZNF483, ZNF560, ZNF563, ZNF639, ZNF655, ZNF8, ZNF808, ZNF93, ZPBP2, ZSCAN9, ZWINT, ZYG11B, ZYX

Column: ADVS-8-2101458-s006.xlsx-S_Table_8_1_TCGA-Unnamed_57
Caption: Supporting Table 8.1  Click here for additional data file
Genes (1910): ABCB5, ABCC1, ABCC3, ABCC4, ABHD14A, ABI1, ACAD8, ACADM, ACADSB, ACAP1, ACBD5, ACKR1, ACKR3, ACLY, ACSL1, ACSL4, ACSM3, ACSS1, ACSS3, ACTA2, ACTB, ACTG1, ACTG2, ACTL6A, ACYP2, ADAM12, ADAM17, ADAM19, ADAMTS7, ADAMTS9, ADCY5, ADGRA1, ADGRG1, ADGRL3, ADH5, ADM, ADPRM, ADRA1D, ADRB3, ADSL, ADTRP, AEBP1, AFF1, AGFG1, AGT, AGTR2, AHCY, AIF1, AKAP12, AKAP4, AKR1A1, AKR1C3, AKT1, ALAS1, ALDH18A1, ALDH1A3, ALDH1L1, ALDH3A2, ALDH4A1, ALDH8A1, AMY2A, ANAPC10, ANAPC16, ANGPTL2, ANKRD11, ANO6, AP1S2, AP1S3, AP2A1, AP2A2, APAF1, APC, APLNR, APLP1, APLP2, APOA2, APOBEC3B, APOBEC3C, APRT, AQP11, AQP3, AQP4, AQP5, AQP8, AR, ARF5, ARF6, ARFGEF2, ARHGAP15, ARHGAP29, ARHGAP35, ARHGDIA, ARHGDIB, ARHGEF11, ARHGEF7, ARHGEF9, ARID5B, ARL4A, ARL4C, ARPC1A, ARPC5L, ARRB1, ARVCF, ASCC1, ASNS, ASPA, ASS1, ATF2, ATF3, ATF7IP, ATOH1, ATOSA, ATOSB, ATP10A, ATP1A1, ATP1B2, ATP2B1, ATP2B3, ATP5F1E, ATP5MC2, ATP5MC3, ATP5ME, ATP5PO, ATP6V0D1, ATP6V1C1, ATP6V1D, ATP6V1E1, ATP6V1E2, ATXN2L, AURKB, AXIN2, AXL, B2M, B3GNT7, B4GALT1, B4GALT4, B4GALT5, BACH2, BAG6, BAGE, BAHCC1, BASP1, BAZ1B, BAZ2B, BBLN, BBS1, BBS4, BCAN, BCAP31, BCAT2, BCCIP, BCL2, BCL2L1, BCL2L11, BCL2L2, BCL3, BCL6, BCL6B, BECN1, BEST3, BET1, BHLHE23, BHLHE41, BICC1, BIN1, BLM, BMP5, BMP6, BMP7, BMP8B, BNC1, BNIP3, BPGM, BRCA1, BRD3, BRINP3, BST2, BTBD1, BTG1, BUB1, BUB1B, C11orf87, C19orf53, C1QB, C1QC, C1QTNF1, C1QTNF6, C1R, C1orf210, C2CD2L, C2orf69, C3AR1, C3orf18, C3orf52, C4B, C4BPA, C5orf15, C5orf46, C6orf118, C9orf152, CA12, CACNA1S, CAD, CADM3, CALCA, CALCRL, CALM3, CAMK2A, CAND2, CAP2, CAPG, CAPRIN2, CARTPT, CASP1, CASP2, CASP3, CASP6, CASP7, CASP9, CASQ2, CAVIN2, CBL, CBLN4, CBX3, CBX6, CCDC121, CCDC125, CCDC148, CCDC160, CCDC22, CCDC3, CCDC86, CCL11, CCL19, CCL20, CCL28, CCL3, CCL4, CCL7, CCN1, CCN2, CCN5, CCNA2, CCNB2, CCND2, CCND3, CCNE2, CCNF, CCNG2, CCNH, CCR5, CCT4, CCT7, CD22, CD38, CD3G, CD4, CD44, CD47, CD48, CD5, CD55, CD70, CD83, CD99, CDA, CDC20, CDC23, CDC25C, CDC26, CDC42, CDC42BPA, CDC42EP4, CDC50B, CDC73, CDCA3, CDH1, CDH15, CDK1, CDK11B, CDK14, CDK2, CDK2AP1, CDK4, CDK5RAP2, CDKN1A, CDKN1C, CDKN3, CDX4, CEACAM5, CEBPB, CEBPD, CEMIP, CENPE, CENPU, CENPV, CEP192, CEP250, CEP43, CEP78, CETP, CFD, CFHR2, CFL1, CFLAR, CGAS, CHCHD6, CHIC1, CHMP2B, CHMP4C, CHRM3, CHRM5, CIAPIN1, CIBAR1, CIDEC, CITED1, CITED2, CKM, CKS1B, CKS2, CLASP1, CLDN16, CLDN20, CLDN4, CLDN5, CLEC1A, CLIC5, CLIP2, CLOCK, CLSPN, CLTA, CLU, CNR1, CNTD1, COBL, COG6, COL11A2, COL16A1, COL17A1, COL21A1, COL3A1, COL4A2, COL4A5, COL4A6, COL6A2, COL6A3, COL9A1, COL9A3, COMP, COPB2, COPS2, COX15, COX19, COX4I1, COX6B1, COX8A, CP, CPB2, CPE, CPNE8, CPOX, CPSF1, CPT1A, CPT1C, CPZ, CR2, CREB3L2, CREBBP, CREBL2, CREM, CRK, CRMP1, CRYBG2, CSF2, CSF3, CSMD1, CSPG4, CSRNP1, CTCF, CTPS1, CTSA, CTSB, CTSC, CTSG, CTSV, CTSZ, CUBN, CXCL12, CXCL2, CXCL6, CXCL9, CXCR4, CYBRD1, CYP11B2, CYP17A1, CYP1B1, CYP26B1, CYP2W1, CYP39A1, CYP3A43, CYP4B1, CYP4F11, CYP51A1, CYP8B1, CYRIB, D2HGDH, DAB2, DAD1, DAGLB, DAPK2, DBI, DBNL, DCP1B, DCTN2, DCTN6, DCTPP1, DDAH2, DDB2, DDIAS, DDIT3, DDR1, DDR2, DDX17, DDX39B, DDX3X, DDX5, DDX52, DEDD, DEF6, DEFB124, DEFB126, DEFB134, DENND2B, DENND5A, DEPDC1, DERL1, DFFB, DGKQ, DHCR7, DHH, DHPS, DHRS1, DHRS2, DHRS3, DHTKD1, DHX9, DIABLO, DIO1, DKK1, DLAT, DLG1, DLGAP5, DLX5, DNA2, DNAAF19, DNAJA1, DNAJB13, DNAJB6, DNAJC17, DNAJC3, DNALI1, DNM1, DNM1L, DNMBP, DOCK2, DOLK, DPM3, DPP3, DPP7, DPY30, DRC9, DSC1, DSP, DTL, DTX1, DTYMK, DUOXA1, DUSP16, DUSP22, DUSP23, DUSP5, DUSP6, DUT, DYNC1LI1, DZIP1, E2F4, EBF1, ECE1, ECM2, ECSIT, ECT2, EDNRA, EEF1B2, EEF1E1, EEIG2, EFEMP1, EFNA3, EGFL6, EGFR, EGR1, EGR2, EGR3, EHD3, EIF2A, EIF3D, EIF3F, EIF4E, EIF4E3, EIF5B, ELL2, ELMO1, ELOVL3, ELOVL6, ENC1, ENDOD1, ENG, ENO2, ENO3, ENPP4, ENTPD4, ENY2, EP300, EPB41L1, EPHA2, EPHA4, EPN2, EPN3, EPO, ERBB2, ERBB3, ERBB4, ERCC6, ESR1, ESRP1, ESS2, ETFB, ETHE1, ETS1, ETS2, ETV1, ETV4, ETV7, EVA1A, EVA1B, EVI2A, EWSR1, EXOSC2, EXPH5, EXT1, EYS, EZH2, F2R, F3, FABP2, FABP3, FADS3, FAH, FAM13B, FAM162A, FAM234B, FAM3A, FAM50A, FAS, FBRSL1, FBXO11, FBXO44, FBXO5, FBXW7, FCER1G, FCF1, FCGR2B, FCMR, FEN1, FERMT2, FERRY3, FGF11, FGF18, FGF19, FGF20, FGF6, FGF9, FGFBP1, FGFR1, FHAD1, FHOD3, FILIP1L, FKBP15, FKBP2, FKBP5, FLNA, FLRT2, FMNL2, FMO3, FN1, FNBP1, FNDC8, FNIP1, FOLR1, FOLR3, FOS, FOSL1, FOXA1, FOXA3, FOXC1, FOXD4, FOXM1, FOXO1, FOXO3, FPR2, FRYL, FRZB, FST, FSTL1, FTH1, FTL, FUBP3, FURIN, FUT8, FXYD6, FYN, FZD5, G2E3, G3BP1, GAB1, GAB2, GABARAPL1, GABBR1, GABPB2, GABRA5, GABRP, GABRR1, GADD45A, GALK2, GALR2, GANC, GAS7, GASK1B, GAST, GATA3, GCH1, GCLC, GCN1, GDPD3, GET3, GFPT2, GFRA4, GGA2, GHR, GIMAP5, GIP, GJA1, GJC1, GK, GLRX, GLUD2, GMPPA, GMPR2, GNA11, GNAI3, GNB1, GNB4, GNB5, GNG12, GNG7, GNG8, GNL3L, GNPAT, GNS, GOLM1, GPANK1, GPD1, GPD1L, GPER1, GPI, GPM6B, GPN3, GPR15LG, GPR18, GPR4, GPR63, GPS2, GPSM2, GPX1, GPX3, GRAMD2B, GRB14, GRB2, GRHPR, GRP, GSE1, GSK3B, GSTA4, GSTO1, GTF2A1, GTF2A2, GTF2F1, GTF2H1, GUK1, GYG1, GYPB, GZMB, H2AC14, H2AC8, H2AX, H2AZ1, H2AZ2, H2BC14, H3-3B, H3C6, H4C11, H4C16, H4C8, H4C9, HACD2, HACD3, HACL1, HAL, HAO1, HAS1, HBB, HBEGF, HCN2, HDAC1, HDAC4, HDAC7, HDGF, HDHD5, HEATR3, HECTD1, HEG1, HERC1, HERC2, HERPUD1, HEXIM1, HEY1, HGD, HGF, HHEX, HIC1, HIF1A, HINT1, HIVEP3, HLA-A, HLA-DMB, HLA-DPA1, HLA-DQA2, HLA-DRA, HLA-DRB1, HLA-DRB4, HLA-E, HLA-G, HLF, HMG20A, HMGA1, HMGCS1, HMGCS2, HMGN2, HMOX1, HNRNPA2B1, HNRNPDL, HNRNPF, HNRNPH2, HNRNPLL, HNRNPU, HOXA10, HOXA3, HOXA9, HOXC8, HPCAL1, HPGD, HPS4, HPSE, HRAS, HRH1, HSD11B1, HSD17B12, HSD17B4, HSF4, HSP90AB1, HSP90B1, HSPA13, HSPA1A, HSPA2, HSPA4, HSPA5, HSPA8, HSPB8, HSPD1, HSPG2, HTR3A, HYPK, IAH1, IARS1, ICOSLG, ID1, ID2, IDH3A, IDO1, IER3IP1, IFI16, IFI30, IFIT2, IFITM1, IFITM2, IFNA13, IFNB1, IFNG, IFRD2, IFT20, IGF2R, IGFBP2, IGFBP3, IGFBP7, IKBIP, IL12A, IL13, IL15RA, IL17RC, IL18, IL18RAP, IL1B, IL1R1, IL1RAP, IL23A, IL24, IL2RB, IL31RA, IL32, IL6R, IL6ST, ILF2, ILF3, ILK, IMMP1L, IMP3, INCENP, INF2, INHBA, INHBB, INPPL1, INSL3, IQSEC1, IRAK1, IRF3, IRF5, IRF7, IRF9, IRS1, ISCU, ISG15, ITGA11, ITGA8, ITGAM, ITGAV, ITGB1, ITGB2, ITGB4, ITGB6, ITGB7, ITK, ITPKA, ITPR2, JAK2, JAM2, JAZF1, JKAMP, JUN, JUNB, JUND, JUP, KAT2A, KAT8, KBTBD2, KBTBD8, KCND2, KCNG4, KCNJ11, KCNJ5, KCNJ9, KCNN3, KCNN4, KCTD14, KDM4B, KIAA0586, KIAA0930, KIF15, KIF22, KIF23, KIF4A, KIF5B, KIR3DL1, KISS1R, KLF12, KLF4, KLF5, KLF6, KLHL28, KLHL9, KLK6, KLK7, KLK9, KMO, KNL1, KNOP1, KPNA4, KPNA5, KRAS, KRT23, KRT24, KRT32, KRTAP13-2, KRTAP21-1, KYNU, LAMB1, LAMC2, LANCL2, LASP1, LBP, LBR, LBX1, LCK, LCORL, LDHA, LECT2, LGMN, LHX6, LIFR, LILRB1, LILRB5, LIMS1, LMNB1, LOXL2, LRP3, LRP8, LRRC8A, LRRN3, LSM1, LSM3, LSM4, LSP1, LSR, LST1, LTB, LTBP4, LTN1, LY6E, LY6H, LYPLA2, LYSET, LYSMD2, LYZ, MACF1, MAD2L1, MADCAM1, MAFB, MAFF, MAFG, MAGED2, MAGEL2, MAGI2, MAGOHB, MALL, MAML2, MAN1A1, MAN2A1, MAOA, MAP1B, MAP1LC3B, MAP2K1, MAP2K5, MAP3K14, MAP3K5, MAP3K7, MAP4K1, MAPK1, MAPK10, MAPK11, MAPK6, MAPK7, MAPK8, MAPK9, MAPKAPK2, MAPRE1, MAST3, MBTPS2, MCAM, MCF2L2, MCM10, MCM2, MCM3, MEF2D, MELTF, MEST, MET, METTL26, MFAP3L, MFAP4, MFNG, MFSD11, MGAT2, MGAT5B, MIA, MICALL1, MICU1, MIF, MINAR2, MINPP1, MIPEP, MITF, MKX, MLH1, MMP13, MMP3, MMP9, MMS22L, MOGS, MORC3, MPDZ, MPEG1, MPZL1, MRE11, MROH1, MRPL42, MRPS18A, MRPS25, MRPS31, MRPS6, MSMO1, MSRB3, MT-CYB, MT1A, MT1E, MT1H, MT1X, MT2A, MTAP, MTCL1, MTMR3, MTSS1, MUCL1, MX1, MX2, MXD4, MXI1, MYB, MYBBP1A, MYBL2, MYBPC2, MYBPH, MYC, MYCBP, MYCN, MYH11, MYL1, MYL10, MYL3, MYL5, MYLIP, MYLK, MYO5A, MYO9B, MYOF, MYRIP, N4BP2L1, NAP1L1, NAPRT, NASP, NAV3, NAXE, NCAN, NCAPG2, NCBP1, NCDN, NCF4, NCOA1, NCOA4, NCOR2, NDFIP1, NDRG1, NDST2, NDUFA10, NDUFA3, NDUFB3, NDUFB8, NDUFC2, NDUFS1, NDUFS6, NDUFS8, NEB, NECAP1, NEDD1, NEDD4, NEIL3, NEK2, NEK6, NEK7, NELFE, NELL2, NET1, NEU3, NEUROG3, NF2, NFAT5, NFATC1, NFATC2, NFATC3, NFE2, NFE2L1, NFE2L2, NFIB, NFIX, NFKBIA, NFYA, NGFR, NGLY1, NHERF1, NHP2, NIP7, NIPBL, NIPSNAP2, NIPSNAP3A, NKX2-1, NKX2-8, NLRP1, NME1, NME2, NME3, NMI, NNAT, NOC4L, NOCT, NOL7, NOP16, NOP56, NOTCH3, NPAS2, NPAT, NPNT, NPTX1, NPTXR, NR1D2, NR1H2, NR2F2, NR4A2, NR4A3, NRAP, NRAS, NRBP2, NRIP1, NRXN1, NRXN3, NSG1, NT5DC2, NT5E, NTRK3, NTS, NUAK2, NUCB2, NUCKS1, NUDCD2, NUDT13, NUDT15, NUDT4, NUDT7, NUP214, NUP50, NUP93, OAS3, OAT, OBSCN, OCIAD2, OLIG2, OLR1, OMG, OMP, ONECUT2, OPLAH, OR10T2, OR4D1, OR52R1, ORC2, ORMDL1, OTUB2, OTUD3, PABPN1, PAG1, PAICS, PAK2, PALLD, PALM, PALS1, PAPOLA, PARN, PARVA, PARVB, PAX2, PBRM1, PCDH9, PCDHB10, PCF11, PCK1, PCMTD2, PCNA, PCOLCE2, PCYOX1, PDE4C, PDE5A, PDE6A, PDE7A, PDE7B, PDGFA, PDGFB, PDIA6, PDK1, PDPK1, PDPN, PDYN, PEG10, PER2, PF4, PFDN4, PFKL, PFKP, PGAM1, PGM2, PGRMC1, PHAX, PHB1, PHF5A, PHKB, PHLPP1, PHYKPL, PID1, PIK3C2A, PIK3C2B, PIK3CA, PIK3CD, PIK3IP1, PIK3R1, PIK3R2, PIK3R5, PIK3R6, PIM1, PINK1, PIPOX, PIWIL4, PKD2, PKDCC, PKIA, PKM, PKN2, PLA2G2D, PLA2G4A, PLA2G6, PLAT, PLAUR, PLBD1, PLCB3, PLCD1, PLCG1, PLD2, PLEK, PLEKHA2, PLEKHM1, PLEKHM2, PLK1, PLK2, PLLP, PLOD1, PLOD2, PLOD3, PLPBP, PLPP3, PLS3, PLSCR1, PLXDC2, PLXNA3, PML, PMP22, PNMA2, PNN, PNP, PNPLA1, PNPLA3, PNPLA4, PNPLA6, PNRC2, POFUT1, POLA1, POLE, POLR2A, POLR2B, POLR2F, POLR2I, POLR2K, POLR3K, PON2, POP5, POT1, PPARD, PPFIA3, PPHLN1, PPIF, PPL, PPM1J, PPP1CB, PPP1R15A, PPP1R17, PPP2CA, PPP2R5C, PPP2R5D, PPP3CB, PRDM15, PRH1, PRIM1, PRKAA1, PRKACA, PRKACG, PRKAR1A, PRKCA, PRKCB, PRKCD, PRKCE, PRKCH, PRKCZ, PRKG2, PRLR, PRMT7, PRNP, PROS1, PRPF18, PRPF40B, PRR15L, PRRX1, PRSS8, PSEN2, PSMA2, PSMA4, PSMA5, PSMA7, PSMB2, PSMB3, PSMB4, PSMB5, PSMB6, PSMB8, PSMB9, PSMC1, PSMC6, PSMD1, PSMD10, PSMD11, PSMD12, PSMD13, PSMD14, PSMD4, PSMD5, PSMD8, PSMD9, PSME1, PSME2, PSORS1C2, PSPC1, PTBP1, PTCH1, PTEN, PTGER2, PTGIR, PTGIS, PTGR3, PTGS2, PTH1R, PTH2, PTHLH, PTK2B, PTK7, PTN, PTPA, PTPDC1, PTPN1, PTPN2, PTPN21, PTPN6, PTPRG, PTS, PTTG1, PVR, PXN, PYGL, QDPR, QPCT, RAB13, RAB14, RAB33A, RAB3B, RAB4A, RAB5A, RAB8A, RAB9A, RABEPK, RAC1, RACK1, RAD1, RAD23B, RAD51, RAD51AP1, RAD51B, RAD54L, RAE1, RALY, RAMP2, RAN, RANBP2, RAPGEF3, RAPGEF4, RASGRP1, RB1, RBBP6, RBL2, RBM3, RBM4B, RBMXL2, RBX1, RCOR1, RCSD1, RDH11, RDX, RECQL, REEP1, REEP5, RELN, REM2, RERG, RESF1, RETN, REV3L, RFC5, RFFL, RGCC, RGL3, RGMB, RGS1, RGS14, RGS4, RHEB, RHOA, RHOB, RHOC, RHOG, RHPN1, RICTOR, RIOK3, RIPK1, RIT2, RMND5B, RNASE2, RNASE4, RNF141, RNF149, RNF166, RNF182, RNF19A, RNF6, ROCK2, RPA1, RPA2, RPE, RPH3A, RPIA, RPL10L, RPL11, RPL13, RPL15, RPL21, RPL22L1, RPL28, RPL3, RPL36A, RPL37, RPL4, RPL9, RPLP0, RPS11, RPS16, RPS19, RPS2, RPS27, RPS27A, RPS3A, RPS5, RPS6KA1, RRP9, RRS1, RSBN1, RTBDN, RTN1, RTP4, RUNX1, RUVBL2, RYR3, S100A4, S100P, S1PR3, SACS, SAMD12, SAMD8, SAMTOR, SAPCD1, SAT1, SBSPON, SCGB2A1, SCHIP1, SCML2, SCN1B, SCO2, SCRIB, SCUBE2, SDC1, SDC2, SDC4, SDHA, SDHAF4, SDK2, SEC14L1, SEC24D, SEL1L, SELENBP1, SELENOM, SELPLG, SEMA3C, SERBP1, SERPINA5, SERPINE1, SERPINE2, SERPINF1, SERPING1, SERTAD3, SESN1, SF3B1, SF3B5, SFN, SFRP1, SGCB, SGK3, SH3BGRL3, SH3BP4, SH3GLB1, SIN3A, SIPA1, SIX1, SKI, SKIL, SKP1, SLAMF7, SLC11A2, SLC16A3, SLC17A1, SLC17A4, SLC1A1, SLC1A4, SLC24A3, SLC25A13, SLC25A16, SLC25A25, SLC29A1, SLC2A1, SLC2A10, SLC2A2, SLC2A3, SLC33A1, SLC35D1, SLC40A1, SLC44A1, SLC44A3, SLC5A11, SLC5A3, SLC5A6, SLC5A7, SLC67A1, SLC6A17, SLC7A11, SLC7A2, SLC7A5, SLC7A6, SLITRK6, SLPI, SMAD2, SMAD5, SMARCA1, SMC2, SMCHD1, SMCP, SMG9, SMIM14, SMO, SMPD3, SMURF1, SMURF2, SNAI1, SNAI2, SNAP23, SNAP91, SNAPC5, SNRPD1, SNTB1, SNX12, SNX7, SOD1, SOD2, SORD, SOS1, SOX4, SOX9, SPAG1, SPAG5, SPATA13, SPATA2L, SPATS2, SPATS2L, SPG21, SPHK2, SPI1, SPINK1, SPINT2, SPP1, SPPL3, SPTB, SPTBN1, SQOR, SRGN, SRP9, SRRM2, SRSF1, SRSF11, SRXN1, SS18L1, SSBP2, SSBP4, SSR4, SSTR1, SSX3, SSX5, ST13, ST18, ST3GAL1, ST3GAL2, ST8SIA4, STAB2, STAG2, STAT5B, STC1, STC2, STK38, STOM, STS, STX5, STXBP2, STXBP5, SUCLA2, SUCLG1, SUGCT, SUGP2, SUN1, SUOX, SYDE1, SYK, SYNM, SYNPO, SYNPO2, TAB2, TACC1, TACC3, TACR2, TADA2A, TAF2, TAF4B, TAGAP, TAGLN, TAPBP, TASOR, TAX1BP3, TBX21, TCAP, TCEAL2, TCF4, TCF7L2, TCFL5, TCL1A, TDG, TEAD4, TELO2, TERF2IP, TERT, TES, TFDP2, TFPI, TFRC, TGFB1, TGFB2, TGFB3, TGFBI, TGFBR2, TGFBR3, TGIF1, TGM2, THBD, THBS1, THNSL2, THOC5, THOP1, TIAL1, TIAM1, TICAM1, TIMM10, TIMM8B, TIMP1, TIMP2, TIPARP, TIPIN, TKT, TLR5, TM9SF4, TMBIM4, TMCO6, TMEM107, TMEM120A, TMEM140, TMEM141, TMEM144, TMEM150C, TMEM167B, TMEM176A, TMEM176B, TMEM229A, TMEM41B, TMEM45A, TMEM47, TMEM86A, TMEM97, TMPO, TMPRSS4, TMSB15A, TMX4, TNC, TNF, TNFAIP1, TNFAIP2, TNFAIP3, TNFRSF13C, TNFRSF9, TNIP2, TNNI3, TOMM20, TOMM7, TOP3A, TOX3, TOX4, TP53RK, TP63, TPGS2, TPM1, TPT1, TRADD, TRAF2, TRAF3, TRAF4, TRAK2, TRAPPC10, TRIM24, TRIM26, TRIM28, TRIM47, TRIM52, TRIM73, TRMT5, TRMT6, TRRAP, TSC22D3, TSG101, TSGA10, TSPAN17, TSPAN5, TSPAN7, TSPO, TTC3, TTC36, TTC9, TTK, TTYH1, TUBA3C, TUBB2A, TUBB4B, TUBG1, TUT4, TXN, TXNIP, TYMP, TYRO3, UAP1, UAP1L1, UBA1, UBA5, UBAP2L, UBASH3A, UBC, UBE2B, UBE2C, UBE2D1, UBE2D2, UBE2D4, UBE2G1, UBE2I, UBE2S, UBE2T, UBL5, UBR5, UBXN4, UCP2, UGGT1, UGT1A10, UGT1A3, UGT1A8, UHRF1, UPF3A, UQCR10, URGCP, URI1, USE1, USP12, USP15, USP24, USP36, USP53, USP9X, UTP20, VAMP2, VAMP4, VARS1, VARS2, VASP, VAV2, VAV3, VCAN, VCP, VDAC3, VDR, VEGFA, VEGFB, VEZT, VIM, VNN1, VPS52, VPS54, VTN, VWA5A, WFDC2, WFDC5, WIPF1, WLS, WNK2, WNT4, WNT5A, WNT5B, WWC2, XAF1, XIAP, XPNPEP1, XPO4, XPO6, XRCC5, YIF1A, YIPF5, YTHDC2, YWHAE, YWHAH, YWHAQ, YWHAZ, ZBTB16, ZBTB18, ZBTB20, ZBTB43, ZC2HC1A, ZC3H11A, ZC3HAV1, ZDHHC11, ZEB2, ZFHX2, ZFHX4, ZFP36L1, ZKSCAN1, ZMYND8, ZNF12, ZNF180, ZNF217, ZNF32, ZNF320, ZNF331, ZNF367, ZNF384, ZNF385A, ZNF420, ZNF512B, ZNF532, ZNF593, ZNF658, ZNF703, ZNF79, ZNF862, ZSWIM6, ZYX
